Gene lists read by software from the paper's tables and supplementary files (Rummagene). Names were converted to human gene symbols, whatever the organism studied; row order is not kept.

Genes (2277): PAPOLA, BCKDHB, MEGF9, TSPYL2, SLC8A1, GRIA1, UNC80, CSMD3, PSME4, SNAPC5, PM20D2, CCDC50, UGT1A6, AQP10, SLC25A21, FIRRM, PARG, SPMIP7, FAR2, CD44, GBF1, KCNK10, ITGA1, FHOD3, ADGB, GAD1, HAND1, TCIM, ANXA13, GON4L, AGPAT4, PICALM, CCDC60, HNF4A, GPHN, MTDH, ST8SIA2, PTHLH, BCL6, ESYT3, ZFPM2, CD58, ANKRD36B, TRABD2B, STMN2, RASA2, OSBPL10, UGT1A4, RGS2, MAPK6, MTCH1, TPP2, TSPAN18, KATNA1, HAAO, RALGPS2, MKX, PCDH15, ABI2, RFX3, RFX6, EIF4B, APBB1, CAST, PATJ, FBXL7, GRM1, SERTM1, XPA, FLT3, FYTTD1, CUL3, ZZZ3, WDR1, CHST15, TMCC3, ENKUR, MAP3K3, PTP4A1, SMCO4, AQR, BLM, EXOC4, SLC16A10, KLHL20, STIL, PRKCH, INPP4B, GALNT2, F2, DISC1, TPST1, KCNN2, PTPRZ1, CPXCR1, RSRC1, ANKRD42, HCRTR2, MSH4, PDE4B, RPS20, KCNH5, PDZD2, USO1, ZBTB16, SGPP1, PGPEP1L, MSR1, CDC42EP3, DIAPH3, CNTN5, TSPY3, RB1, FGF3, RUNX1T1, ZNF608, WDR7, CFTR, KIAA1586, KIF4B, CFHR4, ALDH1A1, STAG1, RPS26, MTNR1A, CDC73, FAM184A, ATP6V0D2, GMNC, NPEPL1, BTAF1, NLGN4Y, EPHA7, TSPAN2, SUPT20H, GPR39, EFNA5, CADPS, SIPA1L2, GNG4, CMC1, CAMK2B, NPY, RPUSD4, TIAM2, ZNF385D, NAA25, RALGAPA1, ACAD11, APTX, KIZ, SH2D4B, MYO9A, MAP7, CYP39A1, MCTP1, ARID1B, NRCAM, HIVEP3, SDHAF3, ANTXR2, USP47, VSX1, GABRR2, EPHB1, GREM2, PUM3, SHISA6, ACKR1, SLC2A2, TMEM182, LIPA, GET1, L3MBTL4, PSMA4, PAQR9, AIF1L, GTPBP10, FCGR2B, CYRIA, HSF2, DLG2, KCNV1, MYO1B, TMEM100, STAT4, BEND3, TMEM17, FHIT, SULF2, CARD11, VPS36, INSL4, CLCA2, RRM2, AGBL4, FYCO1, FADD, OR10P1, BAIAP2L1, EIF2AK4, CCDC66, PABPC1L, NUF2, SLC7A2, LBP, TNFRSF9, CTSZ, MBTD1, UAP1, RASGRP1, BCAT1, PRKCQ, PIGN, FLVCR1, ABCC9, NCOR2, ARMC3, ZNF483, TBC1D32, ANKRD33B, PREP, BLTP1, RNASE1, PTBP2, SORBS2, KLHL1, ZNF619, CSGALNACT1, VGLL2, ULK2, TRIM69, C2CD4B, PRDM10, PTPN4, CYP7A1, TRPM6, RELL1, ARHGAP11A, USP38, DMRT2, JMJD1C, KLC1, SH3YL1, GAGE8, BRD4, DMXL2, MYO1E, UNC5B, ESCO1, RND3, MED4, GRM5, DCLK1, CPA6, TMEM232, SIL1, PCDH17, GNAS, RELN, QTRT2, SPRY2, DESI2, LPP, ZBTB14, CYP4F2, CCN6, ITPR1, KIF26A, SACK1B, UTP4, ST18, ATPAF1, SUZ12, SERPINI2, MSH2, DAPK2, FABP6, DEFB128, SESN3, HBG2, GRIK4, TCF4, FAM3D, RNF41, ENPP2, GOLM2, GJC3, DZIP3, NIBAN1, ATXN2, HLA-DRB5, ATOX1, RNF125, CACNB2, THSD4, MRAP2, NFE2L3, TBL1XR1, ADAMTS7, ST8SIA6, PPIAL4E, ANKUB1, SCN3B, ZBTB7C, PDCD6IP, KIAA1614, CENPE, ZNF804B, DAAM1, CDC42BPA, PCDH7, CALN1, BICD1, NFATC2, ROS1, ACVR2B, FIBIN, ATP10B, FILIP1, DIS3L2, ADRB3, PTPRK, SPOCK1, ATXN7L1, PALS1, STX11, PACRG, HDAC7, ZFHX4, MBD5, PLAC8, CLRN1, HTR1B, ARHGAP26, DOCK10, IL22RA2, TRHDE, SOCS4, TAFA4, IL18RAP, RASSF3, DGKB, HHAT, FBXO34, MAP3K7, FUT8, PLCB4, MIA2, TGFB2, TANC1, COG2, PPP2R5A, CYB5A, ADAM32, OLFM3, USH2A, KIF5C, DNAJC6, CYRIB, XRN2, NEMF, LRTM1, ADM, CTBS, FAM180A, IBTK, PRR20D, FSHB, PTPRT, MASTL, FOXP1, ASTN2, CIMIP2B, ESR1, CPNE4, SLC2A9, POLQ, PCDH20, KCNJ15, STX16, GRIN3A, CACNA2D3, NME7, DPYSL5, CYP19A1, RGS17, ATP5MC1, CLMN, TRPM1, ACOD1, MEF2C, IPO8, REST, HHLA2, RHOBTB3, NEK1, ICA1, NBPF1, MON2, CDC7, CDK5RAP3, CYP2J2, ENAH, ANKRD13C, RBSN, FGF20, PARD3, UBE3C, ITK, TMCO5A, ULK4, SFMBT2, FNIP2, STXBP6, CCNG1, CPQ, ZNF90, IFI44L, LINGO1, SLC1A2, CDH18, TAFA1, KIT, NEK9, FGD6, KCNQ1, PRDM1, H2BW1, DOP1B, FAM3C, SLC25A30, ASCC3, SLF1, SAMD12, ARHGAP32, PALMD, MB21D2, KLHL28, TSTD3P, NFIA, ZNF423, TRIM6-TRIM34, PKN2, INHBA, GPBP1, CGAS, FCHSD2, TFDP2, SNX29, TMEM231, TCP10L, NCKAP1, DHX36, CCDC148, CDNF, PDE3A, TBX3, CBLL1, ANLN, ZPLD1, TBC1D4, CFAP61, TRIP12, DDHD1, NAV3, CCDC178, TSHZ1, SYT6, CDK13, FITM2, C6orf118, AUTS2, ITPK1, OR5H1, ZNF622, ARPP21, PTCHD4, WIF1, HOOK1, INCENP, ANPEP, TMEM132C, CACHD1, TMTC1, LOX, CNTF, PLCL2, COL28A1, FOXN2, PAX7, BBS10, GALNTL6, RPAP2, CNTN4, DENND1B, RAPGEF6, SPA17, UGT2A1, CTNND2, CDH12, RBFOX1, IFTAP, TRMT11, SLCO5A1, INTS10, SDCCAG8, NBAS, SLC4A5, CROCC, APC, CDIN1, UNC5D, SLAIN2, OPRM1, SUCLA2, CYP7B1, FLI1, ZNF678, GRIK1, CDK14, RUMY1, PLS1, SLC27A6, PFKP, R3HDM1, VPS50, MYSM1, WWC1, NR2F2, AFF3, PLXNA1, RNF180, RALGAPA2, NEK3, EPB41L4A, COMMD10, TTC7B, PI4K2A, GRIA3, DNAJB9, EFHC1, SKIC3, GUCY1A1, NFE2L2, RAD54L2, BMP4, HACD4, MANBA, ESRRB, C7, NYX, CDK1, HEG1, GFPT1, PTGS2, ANO6, DAPL1, NAALADL2, DSCAML1, TTC28, NOMO3, KCNC2, CEP128, WDR11, PODXL, MRGPRG, RAD51B, NCOA2, CPE, FCGBP, PPP2R3A, TRIQK, ADRA1B, KCNH8, TSHZ2, TMTC2, AVL9, DENND2C, PRICKLE2, SMYD3, CNTLN, PCSK1, RIMS1, CAMKMT, SPATS1, ADAM30, KIAA1217, DOCK8, PKIA, NMNAT3, SCARB1, LMO7, KIAA1328, ARMH3, EFR3A, RAB1A, NTRK2, RNF38, SHISA3, CHRM3, EIF3F, TNC, TMEM163, PCLO, SPMIP2, TMEM167A, EARS2, DUSP26, KCNQ3, KLHL2, TSHR, GSDMC, KANK4, RPL37A, SEC24D, PROX2, CRACD, CCDC47, TPD52L3, HEATR5A, SYCP1, KCNJ10, OR9A4, NRAP, SPATA18, TTC17, ZDHHC14, SLC27A2, POU2F3, DNAH14, AGR3, XRCC4, EREG, RPP25, BRDT, DORIP1, TOR3A, LDLRAD3, CDCA7, ENC1, TMEM14A, NFIX, S100A2, RAPGEF1, SLC35F1, ADIPOQ, FZD10, ACTA1, IL22RA1, KPNA3, RAPGEF2, PDHA2, ZHX2, GRK7, MATN2, EFCAB11, OSTF1, MID1, FAM177A1, KRTAP24-1, PCDH18, FTMT, C1orf115, NEGR1, GOLGA8B, GOLGA6L9, PTPRD, CNTNAP2, DTNB, SIK2, SPAG16, SP3, OSR2, SCAF8, HOPX, THRB, ADAMTS1, PRKCA, PUM2, RIMBP3C, STATH, GALC, CPO, TMEM266, POLR2M, TMEM185B, JCAD, ILDR2, FBXL17, TDRD7, NID2, VWCE, NME5, SAXO6, DKK2, FOXN3, CD300LD, TPH2, DAP3, TAF2, LINGO2, PITPNC1, ALMS1, SLC22A16, OR10G3, MMP16, AGXT2, ADCK5, MED30, DENND6A, PHTF2, NIN, ZWINT, IL9, FRY, EBLN1, SELENOP, FRMD3, RPS6KA6, GAPVD1, UNC79, ITGAM, SERPINE2, TRAPPC8, GZMK, SERGEF, FOCAD, AKIRIN2, PKP2, RAPGEF4, FABP4, MATR3, CCDC3, BRINP3, HEXB, CLCN3, WWP1, ATRNL1, CRACDL, SOBP, SLC6A11, DEFB112, SDHD, LIMCH1, RAMP3, FGD4, LRRTM4, KCTD8, SMARCA2, WRN, ZNF365, ANO3, NDST1, ZNF618, WNT16, PLSCR5, RGS18, PLSCR2, RSPH14, THEMIS, FAM135A, BARHL2, GPR135, DDX43, C8orf48, TSACC, SLA, AKAP11, KLF8, CCDC85A, SYN3, MRPS30, MTSS1, PFKFB2, CORIN, TBX5, SLC39A8, COL14A1, NUDT16, OTP, PPP2R2A, CST11, GPR63, MAP3K19, IGSF11, FRMD4B, SLCO3A1, ASPH, SOS2, PPP2R5E, FGD3, ZNF846, TGFA, PDE7B, MSTN, ROPN1L, P2RY1, CA8, TAFA2, CEP15, ATOH7, HECA, CHD6, PHF19, NBPF4, PLPP4, COL21A1, MICU3, DGKI, USP1, SH3BGRL2, RSF1, GRK5, CNTNAP4, CISD2, SOX5, OR5H15, ADGRL2, PKP4, PTPN14, CDH10, TRIB2, ANXA1, RBMS3, CBLN4, MAP9, MCTP2, CFAP144, BCAS3, SEMA6D, CNGB3, RALYL, ITPR2, RIC1, ANKRD17, PRKD1, TULP1, PARVA, CASS4, PIKFYVE, CAPN14, CAVIN4, KCNJ1, BMP7, RORB, SGCE, PLD1, CNMD, POLI, WHAMM, UBE2H, ZNF609, ADAMTS5, CHD2, CFAP20DC, TRDN, NPBWR1, MEIS1, MVB12B, TMEM135, SUPT3H, CDKL3, CBX1, NIPAL2, HECW1, SHROOM3, SNX31, GTF2A1, NREP, CARD18, CRYL1, COL11A1, ARL4A, ABCC8, GPALPP1, HIBCH, DRC11, INTS4, IL10RA, GPR161, SLC22A15, SLTM, MYL4, GPC6, RBM33, GZMH, ABTB2, MAN1A1, TENT5A, GYPA, LRCH1, NOD1, KCNG1, N4BP2L2, CDC14C, SLC28A3, CDH8, OTOR, SLC60A2, SCIN, SLITRK6, GRIK2, CXCR4, SLC44A1, CTNNA3, TNFRSF11B, STAMBPL1, COX7B2, AKAP7, TULP4, CXCR5, HECW2, GPR149, CPD, NRG2, GRXCR1, PALM2AKAP2, KIAA1549, TOX, CCNA2, CACNA2D1, FOXD4L5, NF1, PPIAL4F, HLX, NRG1, ELOVL5, SUN3, FAT4, METTL15, ACTR3B, DSE, AKAP13, CWF19L1, DPY19L1, MYO10, FAM241A, COMMD1, SLITRK3, RC3H2, ELMO1, CPS1, SHH, PDCL3, SLCO4C1, FAM135B, RSPO2, IL1RAP, GLIS3, ARB2A, RIMS2, HACE1, GALNT16, C3orf38, AEN, SYNE1, MPHOSPH10, ARL14, GAS2, NTPCR, DCAF1, CYP1A2, SLC35A1, ARHGAP10, NR2C2, IMMP2L, DCLK3, MEST, FBN2, KCTD12, KMT2E, ZMYND8, SEMA4B, RASGRF1, SLC30A7, GRAMD2B, ANK2, DAB2IP, FZD6, GUSB, FRK, SLC45A1, JAKMIP3, PLXNA2, KCTD9, ST3GAL1, PHACTR2, RUMY2, ACVR2A, WDFY3, SDK1, SLC7A13, SPC25, CDH17, LIPC, FBN1, SPMIP3, HDAC4, CDH19, MPHOSPH6, SCAPER, PAPPA2, CBX4, CMKLR1, SLC14A2, NALF1, TTBK2, DTWD2, RORA, PNRC1, KLHL42, POLR3B, DNER, NEK5, B3GALT5, B4GALT6, ABL1, ZNF182, AMBRA1, TMEM108, PMP2, CTSE, GABRA5, VPS13A, ERN1, EIF3H, PYROXD2, TTC29, RAB4A, FKBP5, SANBR, RPL10L, GPR26, SPTSSA, SHC4, FABP12, IFRD1, SLC39A10, AFDN, SPTLC2, THSD7B, BDKRB2, OTX1, RASA1, CALCB, DGKH, WDR70, PKHD1, TMEM243, TDRKH, NAT2, ARRDC3, KIAA0825, ADRA1A, CLDN12, EFCAB14, ARL15, OCLN, MDM4, PI4KA, LSM14A, FOXO3, SLMAP, COG1, USP29, TNKS, RNASEL, CNTNAP3, ARSJ, SRP54, FBXO11, HMHB1, OVCH2, TM9SF2, NEK2, SSH2, OR11H12, GRK3, PIK3C3, CLIC5, SDR16C5, FREM1, BHMT2, LYZL1, PAPSS2, QRFPR, TTC13, HPGDS, ITGA9, SLC38A2, KLHL31, IRX4, MNS1, PLEK2, HLA-DQA1, GKAP1, FGD2, SGMS1, LPGAT1, EPM2A, CRISPLD1, MANSC4, TRIO, GNAZ, NDUFS1, NADK2, FOXG1, KCNG3, ARHGAP15, SCAMP5, YY1AP1, ROBO2, PDE1B, MEOX2, DCTD, PPP1R3A, NRXN1, KCNQ5, NPS, NAA38, LAMA2, ACO1, SDHAF4, SORCS2, PHACTR3, DHX35, ZNF280D, PSTPIP1, SEC22A, SYNPO, YEATS4, FBXO21, SESTD1, FGF1, SNX7, SYTL5, TBX18, MSL2, ARL8B, SKAP2, BCHE, SFXN1, ECT2L, NFKBIA, PLAAT2, PRRX1, ANKRD55, NELL2, SH3GLB1, RHOBTB1, SGCD, PMAIP1, KCNK1, ABLIM1, BUD13, POGK, AKR1C2, KCNT2, SAMTOR, FAM117A, SWT1, GPRIN3, MANBAL, RABGAP1L, CEP68, TINAG, STON1-GTF2A1L, NDN, ACE, TLE1, MINAR2, SLC26A7, MYB, AKR1B1, SLC38A1, SAMD4A, UBASH3B, NRXN3, BACH2, DUOX1, RPS6KA2, VPS13B, LCORL, PLCH1, RABGEF1, SLC24A5, BACH1, KIF20B, FOXB2, PCNX2, HEPH, ST6GALNAC3, ELOVL6, TMEM196, ING3, CDCA7L, ZNF804A, ERICH3, RWDD3, C20orf96, LIN9, RFTN1, KCTD16, HCN1, PLCB1, ATP2B4, CCNE2, KCNK2, TMC7, LNP1, KRTAP5-11, GNAI1, ACBD6, POLR3G, RPN2, TGDS, YAF2, NOS1AP, ARHGAP22, TNP1, RAD50, SRRM1, TFEC, TMEM45A, NHSL1, SESN1, PPP1R1C, STK39, TSPAN8, ASAP1, SEC23IP, HFM1, GK2, GOPC, SAMD5, ENTPD6, UGT1A10, CC2D2A, AFG2A, KCNMB3, SLC12A7, RAB11FIP4, TBX15, DLGAP2, TSG101, CLDN14, ARGFX, MAPKAP1, SCEL, CAAP1, CHST9, SLC30A10, RASSF8, MED12L, STON1, NDST4, PTPN22, NDST3, FXR1, CASP2, PRDM6, MAML2, C3orf49, CIPC, ZC3H12D, GJA4, APP, FBXO32, SQOR, OPN5, CCDC91, UBE2E1, WDR31, FGGY, ADGRF5, TENM2, OR4A15, MFGE8, RGS13, TBC1D22A, HAVCR1, MAML3, KLF9, PDGFC, PHIP, RFPL4B, CEP85L, CNOT10, ATP6V1H, PLD5, C17orf75, RHOH, MAP3K1, SEMA3E, ELOC, ABRACL, GYPE, AOPEP, TM9SF1, DSTYK, TCF24, HTR3D, KCNK12, TDP1, MYC, KRT37, YOD1, EXOC6B, MYBL1, PTBP3, NIPA2, CRISP1, CAMK1D, BANK1, CDK6, CEMIP2, CCDC174, COA8, TSPY4, INSIG2, PTPRM, ZDHHC21, ACOT11, RASAL2, TMEM131, TBC1D3H, ANKRD7, MCMDC2, AGTRAP, STXBP5L, ZFAT, APLP2, CDYL, LMNB1, GTF3C3, C11orf71, IGFBP7, LMBRD1, STAU2, MRPL35, FOXD1, RNF19A, SNRPN, NTM, GLUD2, MAFB, CSMD1, UFSP2, NMBR, SLC17A8, CTNNA2, TECTA, SLC16A7, MSL3, COL4A4, CLMP, MMUT, GSTA1, SNX16, SLF2, ADA2, CNTNAP5, PIM1, SNAP23, GALNT18, EYS, RAB3GAP2, P2RX1, ASIC5, KAZN, ADGRV1, FRMPD4, RNFT2, LRP1B, TEX36, ARMH1, FOXP2, ANK3, EDN1, ELAPOR2, NUBPL, PLSCR4, KCTD7, ATP23, LAMB1, PGM2, VPS13C, DONSON, ZUP1, FIGN, TGM7, SMC2, CASP4, SRGAP1, PDE4D, SMYD2, POM121L12, VCPIP1, TBC1D19, RIN3, OGFRL1, EPHA3, SLC25A44, GNA14, EEFSEC, WDR35, MARCKS, BTC, PLAG1, TET2, NUP35, YTHDC2, AKR1E2, EVI5, ODAPH, SPRY1, FER1L6, REC114, AKT3, ANGPT1, GLUL, UFL1, CWC22, POU2F1, LARP4B, PSD3, PRKAG2, GABRG2, SEMA6A, MYH13, WDR25, RERGL, DHX57, FYN, NBPF9, SDC2, BPIFB2, ALG10B, FTO, NFIB, ALG8, MYO18B, CSPG4, DUSP22, SLIT2, SLC7A1, NRG3, RGS9, KIF18A, EPHA6, CDC42SE2, TYW1, LDAH, ARHGAP20, MRPL17, ONECUT1, PAPSS1, SKA1, HECTD2, ANKAR, PLAGL1, HSD17B4, CDYL2, RPL30, RPRD1B, IL2RB, TACC1, JAK2, KLHL25, TPD52, F2RL1, ZNF407, GABRB3, SNRPC, XKR5, NR5A2, GUCY1A2, HABP4, S100A16, TGIF2-RAB5IF, NLRP5, NUDC, OTOL1, NBEA, MAGI2, RNLS, RUNX2, PLB1, CCDC80, PITX2, DCBLD2, PIK3AP1, FZD1, TUT7, MITF, MSGN1, MAPT, SLIT1, PRKN, ANAPC16, ADAMTSL3, ZCCHC3, LIN28B, COL4A1, EXO1, TSC22D1, SGK1, KCND2, SMPD1, B3GAT2, ABCB4, LZTFL1, EIF2S2, NTF3, ADCK2, IPMK, GCNT1, DYNC1I1, ADGRD1, SLC7A11, CLINT1, DNAH5, KDM4C, FANCF, ITPRID2, ACTL6A, TNFRSF10D, RNF111, NRIP1, SPMAP2L, SLC9B1, MAPRE2, VWC2, ZNF800, DACH1, CEP120, DMD, RAB3IP, ZBTB41, DCAF12, DPPA2, GABBR2, RPS6KC1, PBX1, MS4A15, ELAPOR1, PRR18, G3BP1, NCOA3, PPP2R1A, RPL11, ASRGL1, DYNC2H1, PXDNL, TG, KRT8, FAM78B, BCOR, COA6, RHEX, RGS6, COL19A1, PSMG1, GBA3, STK17B, ALDH1A2, GOT1, DNM3, HNRNPLL, SIDT1, ADCY8, CTSO, NEDD1, PDP1, ZBBX, CDON, MDGA2, GZMB, LARS2, AADAT, EHBP1, ALDH8A1, SLC9A9, HACD2, FABP5, NPSR1, EPS15, NRP1, UBAC2, ARAP1, DIAPH2, SOCS6, RNF217, CBR4, AFG1L, SEMA3D, STXBP5, ZNF451, SYTL3, STT3B, EPHX1, ZDHHC17, CSRP2, EBF1, PRR14L, GOLGA6A, TIPRL, PIK3CG, SPATA17, TGIF2, TIMP2, SST, PACRGL, EGR2, FN1, IFNGR1, INPP1, ATP6V1C1, HMGCLL1, DST, ANKRD46, ACVR1, ITSN1, LURAP1L, HLCS, PDE1C, CPB1, NUAK1, CALB1, ENPP6, PLCG2, TRAK1, C6orf52, LEPR, LTBP1, UHMK1, FRMD4A, C8orf34, NSF, GRIA4, TIGD2, STON2, SCYL3, KIF21A, PTGER4, PRIM2, FBH1, SCLT1, FNDC3B, KCTD1, COXFA4, LUZP2, TBX19, VAV3, FAM81A, CNBD1, LRRFIP1, CBY2, DMRTA2, SIM2, FH, ETS1, LRFN5, BAAT, ESCO2, ZSWIM2, OR13F1, ADAMTS3, LRRC4C, NARS2, DPYSL2, MMS22L, ADGRB3, USP13, BMPR2, VCAM1, GLI3, TMCO4, RYR2, PCDH9, ZFX, LDLRAD4, SSBP2, ARMC9, GEMIN5, VEPH1, LATS2, NOX3, CA12, TOMM70, SLFN12L, INO80D, TMPRSS4, GFRA1, RNF103-CHMP3, TYRP1, PATE4, ZNF292, CAPN13, KLF6, STARD13, ANKS1A, SENP6, PELO, ADGRL3, HBS1L, COL6A5, CDO1, DBF4, EHF, CENPF, MYOM1, PPFIBP1, DICER1, PIBF1, ALG10, ORC3, COL23A1, OSBPL1A, TNFSF11, RBPMS, LRRC3B, BFSP2, CCT2, OR8B8, DPYD, SPZ1, MTMR7, FAM76B, SLC25A24, FSTL4, IPCEF1, MAN2B2, HTR5A, ISG20, ABCA13, SMAP1, EDIL3, BAK1, SERBP1, TSPAN5, SPAG17, ROBO1, DAP, SNX13, FAM124B, HGF, GALNT13, EXPH5, C18orf54, TRPS1, MSRB3, ME3, DPP10, CSNK1G3, LRBA, SLC38A7, DDAH1, MCUB, CCNH, ADCY2, AP1G1, VANGL1, EYA1, TGM2, PIK3R3, ELOVL7, KCNJ3, CLIC6, TNFRSF10A, ARHGAP24, KLHL27, RGS5, BOD1, SLC25A28, WDR64, ITGA11, DENND2A, MTERF1, KLF12, LSAMP, ST8SIA1, TIMM23, ZFP64, SFI1, KRAS, PDE4DIP, ENPP3, ANO10, LMX1B, TBC1D9, RBM34, CTAGE1, PELI2, HDAC9, CCDC171, RGS7BP, PHF14, PDSS2, GAGE13, ARAP2, MAP10, MAL, PTPRQ, PKHD1L1, SLITRK1, PPP1R14C, SUCLG2, ELAVL4, PRDM2, ARFGEF3, GLRX2, FARP1, C6orf58, CCDC186, ETNK1, TRAK2, PRDM5, GLDC, RCAN2, TENM4, CCDC185, SVOP, FAM50B, SYNPO2, RNF144A, SI, BARX1, RALY, SGCZ, MYOF, KANK2, UBAP1, SMAD6, MEAF6, CNKSR3, SMC6, FANCL, TRPA1, LDLRAD1, BCR, G2E3, CCNY, SATB1, GIMD1, TMEM161B, CHST11, MRPS21, USP39, MNT, MKI67, RAD21, ATP6V0E1, SCRG1, TUBA1C, INTS6, OXR1, SLC25A47, MEIS2, PPP4R2, UMPS, UCK2, IQCF1, TBC1D3G, ASB3, CAPZA2, RAP1A, C11orf87, GABRR3, ATG2A, KLHL32, UGT1A7, PLRG1, NYAP2, AKIRIN1, SNTB1, ANGPTL5, ATP8A2, JPH1, EPAS1, OR56B4, SAXO1, ESRRG, AKR1C3, OTOG, AQP9, PSMD6, ARHGEF4, RYBP, TP63, ISOC1, CHSY3, SUGCT, BABAM2, TAL2, EPHB3, METTL21C, TMEM70, CENPW, POTEM, PTPRG, LSMEM1, KHDRBS2, CLIC4, SIAH1, UGT8, DMXL1, TDRD3, GALNT17, FAT3, ACTBL2, PDGFD, FMN1, STARD3NL, EQTN, CNOT4, SMIM21, MRPL3, WIPF3, C1orf21, KBTBD6, ACVR1C, DNAH11, TRAPPC9, ARL6IP6, CDH5, TOX4, BNC2, XKR4, MISO1, RBM43, LAPTM5, NCAM2, C11orf58, NOVA1, HIPK3, FMN2, PPARD, AMPD3, TNFSF18, GPC5, CPM, CAND2, SLC25A51, KITLG, GBE1, IMPG1, PIAS1, SLC13A1, BEND2, HRG, COL12A1, SETBP1, ST6GALNAC5, AMPH, PDLIM5, TRIM48, L3MBTL3, LYZL4, ZBTB20, ADAM10, CLPB, CADM1, ZFAND3, VWDE, MOXD1, TP73, CLDN18, TTC39B, ARHGAP11B, SLC6A15, SLC35F2, TNIK, IGFBP2, GINM1, OPCML, SUMF1, NETO1, JADE1, DNAJC13, CLDN1, CXCL13, LIN54, DDR2, KCNMA1, CREG1, SLC35D4, TMEM117, TRIM71, DEPDC7, SPACA1, POLR2B, TMEM158, SASH1, WASHC4, USP15, DBR1, ACOT9, INTS7, ECE1, ENOX1, MTRES1, AGAP5, SENP7, TOM1, PTK2B, KIF26B, SRSF6, TXNDC16, HPCAL1, MYLK, ISL1, KBTBD8, PLXND1, AHCTF1, KPNA5, ZNF638, KCTD20, PPEF2, LRMDA, SNTG1, MYO16, NOCT, PDE8A, AGTPBP1, FSCB, PLGRKT, CCDC191, TICRR, PLK3, TECRL, DAB1, CD34, SCCPDH, HTR2C, ST7, DDX10, UBE3D, MORF4L1, PLOD2, EPB41L4B, AKAP1, TMPRSS2, SLC9A8, ALKBH1, TLR3, MMADHC, PTAR1, CDH2, CHD7, CADM2, WWOX, HTR1A, ATP8A1, NKX6-1, GPR137C, TSGA13, CLDN17, MARK2, NLGN1, FGF8, PDZRN3, CCR8, MAGI3, UGP2, DIPK2B, FSTL5, BLVRA, MARK1, GPATCH2, VANGL2, PI4KB, PXK, UBXN2B, TBC1D5, SLC39A11, CPED1, SFTPB, CDC5L, IFNB1, NDUFA5, MAGT1, ABRA, CALHM6, GRM3, KIF3A, BCL11B, FAM47C, PGR, SLIT3, OR9Q1, KDM2A, KMT2D, GYPC, IL17F, AAK1, MMAA, FLRT2, SLITRK4, CWC27, KLHL29, GEM, PTPRC, PTPN21, CABP7, CFH, METAP1D, SATB2, HCAR1, STK3, TRA, FAM91A1, BMP5, ZNF366, BICC1, UGT1A5, HOXA2, IRAK1BP1, VASH2, SHC3, SMOC2, ZFYVE9, POU3F2, VRK2, GFRAL, TMEM74, GPBP1L1, DOCK4, PXMP4, STEAP2, GAGE2A, PTPN1, GFM1, ARSB, ADD3, ADAM17, RAB31, TTYH2, SH3RF1, MANEA, SNUPN, TIMM23B, AHI1, FAF1, NEK7, LDHB, CDH6, KLHL6, FIG4, SALL4, SNX18, SLC1A3, TRPM7, SLC30A2, PCNX1, SPTLC3, TLE3, STIM2, POC1A, GPRC5D, TEK, PLPPR4, COP1, KCMF1, ATP6V0A1, PEX2, GCOM1, UTRN, IGF2BP1, SLC22A1, GLYAT, TESC, DRG1, P4HA3, MGMT, PON2, MFSD8, RFX8, SSUH2, UGT1A8, UVRAG, NCOA1, GHSR, AP3S1, SLC41A3, TCF7L2, NFKBIZ, TJP2, ANO5, PRR20E, CASP10, GPR6, CPAP, MTURN, LARGE1, VRK1, PEA15, CD2AP, SLCO6A1, MGAT4C, DNAJC10, TMPRSS5, BBS4, SLC6A13, MAP2K6, GABRA2, SETDB2, TRD, MTR, MED27, MAPK1IP1L, UGT1A9, QRICH1, ZEB2, POLD3, NDUFA8, SERHL2, CCDC6, LIN7A, PIK3R1, PPP2R2D, KCNA4, KCNC1, INO80C, IFT122, DDX11, TUBA3D, GABPA, IRX1, CMKLR2, ERFE, CMAS, RGS20, CTAGE4, RAB2B, CAMK2D, NDUFB4, TTC21B, ALPK1, SP4, MTRFR, SPRY4, IGFBP3, CACNA1E, AKAP9, SMS, PCCA, FAM47E, NCOA7, SLC30A8, DNAAF4, AHR, EPS8L3, PROK2, CNOT2, GRIN2A, SPIDR, GMPS, PRDM16, RNF114, NNT, IMPG2, LHFPL2, TMEM64, USP25, MTCL3, SH3RF2, SLITRK5, HMCN1, MRPS35, USP45, GOLT1B, DOCK7, NOL6, STAC, PTPDC1
Column: srep25006-s2.xls-HypoDMRs-Gene_symbol
Caption: Supplementary Table 1

Genes (421): NCKAP1, MYO1E, TENM2, INHBA, SLCO4C1, DACH1, DLG2, RALGAPA1, VRK2, UBAP1, ATXN2, ANAPC16, CTNNA2, DRG1, LPGAT1, NCOA1, CHRM3, POLQ, SEMA3E, TDRD3, ORC3, GTF2A1, LHFPL2, MFSD8, SEMA6D, CSMD1, RAB3GAP2, DIAPH3, PCDH9, SOX5, INPP1, PLXNA2, CDK6, BICD1, CAPZA2, INCENP, SYNE1, ESR1, FBXO34, LMBRD1, HMGCLL1, SMARCA2, TMTC2, ACBD6, CAAP1, RAB31, PUM2, OXR1, RASA1, BOD1, CXCR5, COL14A1, ZDHHC17, STIL, KITLG, COMMD10, RHOBTB3, ITPR2, DONSON, UBASH3B, BAK1, GLRX2, MON2, PIM1, RASSF3, OSTF1, CADM2, FADD, MEF2C, NDST3, MAPKAP1, DYNC2H1, SGCZ, ATP6V0D2, LRFN5, TENM4, POM121L12, CDC73, TRIP12, SPRY2, NCOA3, TBL1XR1, TLR3, PLPPR4, KCNJ3, SLC35F1, GLI3, NAALADL2, TBC1D3H, CDH6, PTPN4, TRA, EPM2A, INTS4, DENND2C, FILIP1, TBC1D32, PTAR1, PDZD2, SACK1B, P2RY1, CUL3, ZFYVE9, GYPC, NRXN1, TRIM71, SP4, PHIP, HTR2C, SLC25A30, SLC44A1, SQOR, DST, VAV3, IFNGR1, C17orf75, PHTF2, LRCH1, FSTL5, CENPE, SHC3, LINGO1, RIMS2, FITM2, STAG1, USP13, FCHSD2, TRPM6, ZNF609, NCAM2, IFTAP, QRICH1, CEP85L, TJP2, ARHGAP11A, NR5A2, TULP4, FOXP2, PTGS2, SEC24D, LRBA, CLPB, FTMT, DSTYK, RAD51B, CYP7B1, JMJD1C, DSCAML1, TBX3, SIL1, CNTLN, TNFRSF9, GRK3, COL23A1, UNC80, NOL6, CLCN3, PDSS2, CSMD3, RFX3, MANEA, PLOD2, CCDC60, CYP19A1, PCDH17, ZNF385D, NEGR1, NOCT, FAF1, AQR, RYBP, KIF21A, SRSF6, PLAC8, TOM1, KCNA4, SMAD6, ZBTB20, SRGAP1, BRDT, ADGRV1, IGF2BP1, SLC35F2, ANO10, MRPS35, CXCR4, STXBP6, NEMF, SPZ1, GEMIN5, TSHZ2, PRR18, PRDM1, KCTD12, GNAI1, LIMCH1, KCNT2, LUZP2, TUT7, NIPAL2, SP3, KMT2E, DBR1, ZFAND3, FRMD4B, KANK4, RUNX2, PTPN1, LATS2, FBXO11, SLC25A44, EPHB1, BMPR2, SOS2, GAS2, SUZ12, CLINT1, SLC39A11, TTC7B, UBE2E1, DAPL1, PCDH15, PLCB1, VWDE, VRK1, WWC1, KPNA3, RPS26, PCDH7, CLIC4, OR13F1, ADGRL2, AGTPBP1, CEMIP2, DNAH11, CLIC5, ABRACL, NLGN1, CISD2, ALDH8A1, NAA25, SDCCAG8, RORB, TRHDE, TMCO4, ARHGAP32, SCAF8, DPP10, PRKCA, FMN1, STON2, IPO8, VGLL2, HECA, CBR4, COXFA4, TESC, MYO1B, PIK3AP1, TAFA1, OR10P1, FMN2, FN1, WWP1, STON1-GTF2A1L, MAP2K6, ITPR1, PTP4A1, ASTN2, LRP1B, ARL8B, FGGY, CDIN1, ADA2, SAMTOR, SCAPER, ASB3, MARCKS, PCCA, LRRC4C, SERPINI2, HIVEP3, DDHD1, DPPA2, ACTR3B, RASAL2, EXOC6B, ABL1, TRPM7, AKIRIN2, ARID1B, PDCD6IP, SLC35D4, FAT3, GPC6, SH2D4B, BRINP3, MSR1, AVL9, CNTNAP2, TGFB2, PHACTR3, KCTD1, PARG, AKAP9, PHACTR2, TBX19, GLIS3, RAD54L2, PDE7B, NFKBIA, KIAA0825, SSBP2, NYAP2, NEK7, CNOT4, DNER, POLD3, KIZ, BEND3, ROBO2, MYLK, ROBO1, ADCY8, PARD3, NEK1, HLA-DRB5, CCDC47, SLC25A24, GRM1, KLHL25, PTPRG, ARMH3, TMCO5A, EPB41L4A, WRN, RELL1, BCKDHB, CDH18, PCSK1, NBPF4, GPR161, RNF114, MAPK6, DHX57, AOPEP, LYZL1, SNUPN, CDH12, FAM50B, FARP1, OR10G3, EYS, MCMDC2, CBX1, EFNA5, KIAA1217, GNG4, SLC27A6, TFDP2, KATNA1, TNFSF11, SLIT3, PITPNC1, FAR2, ADGRB3, RALYL, GMPS, AHI1, UTP4, HCAR1, SHROOM3, SPOCK1, PDE8A, GBE1, ULK4, OSBPL10, ONECUT1, NUBPL, ACVR1C, KLHL27, INO80D, GOLM2, PRKCH, DAB1, RAP1A, GRIK2, HTR1B, ATXN7L1, CAMK1D, INPP4B, IL1RAP, SENP6, RGS18, FHIT, ANKRD33B, RAB11FIP4, ZNF804B, SEMA6A, SENP7, PRIM2, EEFSEC, SDK1, CNTN5, SLC27A2, TRDN, SCARB1, WHAMM, CDH2, CAMK2D, CCDC91, SGK1, AMBRA1, SASH1, ZPLD1, GPBP1L1, RAB1A, DOCK10, CWC22, NRXN3, RPL30
Column: srep25006-s9.xls-Sheet1-Name_of_genes_with_both_hyper_and_hypo_DMR_and_having_Motif
Caption: Supplementary Table 8

Genes (858): RALGAPA1, LINGO1, TMEM70, KLHL6, FGD6, NAA25, NCOA7, C20orf96, TUT7, ADAM17, SLC22A16, PTPRM, CMKLR2, SYTL5, NCOA3, FAM91A1, CBLN4, FGF8, GPRC5D, MANSC4, CSMD3, DIAPH3, ZNF609, RPS26, ADGRB3, FRMD4B, ANO5, TTC21B, LMX1B, DSTYK, DOCK8, NCAM2, PCCA, TSGA13, ULK4, ANKRD33B, TLR3, FANCF, GNAI1, USP13, GRXCR1, ALG8, FAM50B, BNC2, AHI1, DYNC2H1, SGCZ, KCTD1, MINAR2, RIN3, RNF19A, SOS2, SNX31, MON2, SLC38A7, RAB3GAP2, PXMP4, FITM2, L3MBTL3, SMC6, NDUFS1, LDHB, RFX3, OTX1, SIAH1, OTOL1, AQR, MFSD8, ZPLD1, ARL4A, XRN2, ATP8A1, ABRA, EYS, MSR1, CCNH, KMT2E, NAT2, DRG1, GPR161, IFNGR1, SHISA3, EPB41L4A, PRKD1, DNER, ASB3, PRR20E, INTS6, SIL1, ADAMTS5, FNDC3B, TGFB2, MRPL17, RGS6, CISD2, SLITRK4, TMCO4, LRP1B, CCDC60, PLEK2, DENND2A, ZNF804B, MSGN1, NBPF4, SPC25, MED12L, SNX13, TSC22D1, DNAH11, IGF2BP1, ATOH7, BDKRB2, FMN2, ZNF619, SH2D4B, COG1, HMGCLL1, PSD3, ZBBX, NUBPL, CDK6, TMEM231, ARAP1, FAM124B, HCRTR2, SLC17A8, PNRC1, GLDC, GRIK4, ACOT9, MANEA, CHRM3, TSPY4, HNF4A, ADGRL2, UMPS, PTAR1, RYBP, ZNF451, SENP6, PLAC8, PIBF1, COXFA4, MPHOSPH6, OR10G3, SPTLC3, SUPT20H, PRIM2, KBTBD6, COL23A1, LRFN5, TDRD3, DAP3, PLRG1, GRM1, GPC6, BEND3, CADM1, NFKBIA, GK2, TBL1XR1, FN1, CADPS, SLC39A11, G3BP1, YTHDC2, HECA, SPATA17, NOL6, JAK2, VRK2, CDH10, UBAP1, GRAMD2B, ACBD6, CNTNAP2, RNASEL, PRDM6, RHOBTB3, TSACC, APBB1, ACVR2B, STON1-GTF2A1L, SEC24D, LDLRAD4, EIF2S2, FHIT, SENP7, UBASH3B, NEMF, NTF3, RGS9, PI4KB, SLC16A10, KCNJ3, FGGY, CSMD1, GZMK, NDN, NFIX, PCNX1, OXR1, DNAJC6, PDZD2, ONECUT1, ROBO1, ARL8B, ULK2, DCAF1, MTCL3, CGAS, TNFRSF9, ARHGAP11A, USP47, GALNT13, ABCC8, TENM2, HLA-DRB5, KCNH8, STXBP6, NEGR1, ZNF483, MAP2K6, DORIP1, RORB, PROX2, WASHC4, DDHD1, RAB3IP, EXOC6B, ACVR2A, SLC25A24, SCARB1, VGLL2, SNRPC, FABP12, WDR70, RAD51B, FBXO34, SEMA6D, TESC, MYLK, P2RY1, BMP4, HGF, GLI3, RAB1A, CAMK1D, ABCC9, GLUD2, BARX1, ROBO2, SCAPER, PRDM1, IFT122, MCUB, CYP39A1, BOD1, INHBA, RPL30, RNF180, DENND2C, PUM2, INO80D, RALGPS2, IGFBP2, GEMIN5, RPS20, EFCAB11, USP29, RAPGEF2, MYL4, COMMD1, PTPRG, NRXN3, ZNF385D, SHROOM3, WDR31, ZUP1, PDSS2, KLHL27, DACH1, BMPR2, OSTF1, PRKCH, PLOD2, HDAC7, RAB31, SPZ1, S100A2, CCT2, C17orf75, INPP4B, MRPS35, SWT1, HIBCH, HACE1, GABPA, LRBA, ATXN2, TAL2, DAPL1, FBXO11, LRCH1, GTF2A1, DZIP3, CFTR, BTAF1, FBXL7, MYBL1, FAM117A, ALDH8A1, ACTR3B, LSAMP, PDCL3, PHACTR3, RNF103-CHMP3, MYO1B, KPNA3, OPN5, RIMS2, FSTL5, ORC3, BICD1, CYP7B1, TMEM108, RYR2, PAPSS2, MCMDC2, CLCA2, GYPC, EPM2A, NFIA, IL22RA1, CEP85L, GMPS, OR4A15, LIMCH1, ZFYVE9, DST, ADRA1A, LATS2, PRKCA, TNKS, RHOH, SASH1, FGF1, CNTNAP4, AKAP9, TMTC2, DNM3, PARG, TBC1D9, TRPM7, NCOA1, TULP4, CAMK2D, SCAF8, STIL, CLINT1, ACOD1, MANBAL, BRINP3, SESN1, CPAP, TMPRSS2, MEST, ADGRV1, PTP4A1, NCKAP1, NARS2, TRPM6, CNOT4, UTP4, OSBPL10, NME5, SRRM1, PGR, TOX4, CDH12, SP4, METAP1D, SOCS4, TTC39B, KIZ, RBPMS, ATXN7L1, GRIK2, WWC1, SACK1B, COX7B2, CUL3, CEP15, EXPH5, CXCR5, EIF3F, MAPK1IP1L, CLIC5, SRGAP1, VAV3, SH3BGRL2, RAB11FIP4, PTPN21, NIPAL2, GBE1, MAFB, EPS8L3, PDE8A, EBF1, SAMTOR, ELOC, ARL15, ARMH3, ANPEP, GOT1, POGK, CNTLN, LMBRD1, F2RL1, PTPN1, SLC35F2, MYH13, FLVCR1, HHAT, PTGER4, OCLN, RNF114, SLC25A30, TMCO5A, IPMK, GPBP1L1, KATNA1, SLC35D4, KITLG, PPP1R3A, SLIT3, KCND2, TRIP12, CAAP1, PTPN22, TOMM70, KCTD12, OSBPL1A, HIPK3, KIF21A, TSPYL2, KIAA0825, TRDN, PMAIP1, OR10P1, SYNE1, TM9SF2, HPGDS, SHC3, AOPEP, ITPR2, FAF1, HOOK1, AGTPBP1, OR9Q1, PPEF2, DHX57, ANAPC16, SLC45A1, CCDC6, MAPKAP1, BCKDHB, TPP2, GLIS3, PTGS2, IL17F, PHF19, PHTF2, SSH2, RBSN, LYZL1, GHSR, SLC25A21, CD58, GABRR3, CYP2J2, TTC7B, WDR64, SAXO6, WDR25, JMJD1C, PCSK1, RAD54L2, TSTD3P, FOXD1, CBX1, EFNA5, S100A16, CDC73, BBS10, CARD18, SDHD, ABL1, NTRK2, FAR2, MFGE8, CADM2, OR56B4, RALGAPA2, CCDC174, LPGAT1, CSPG4, MAP3K3, QRICH1, MORF4L1, STON2, SLC44A1, MANBA, IL1RAP, HTR2C, SLC4A5, CYP19A1, TLE1, SRSF6, INCENP, SPMIP7, WDR11, BCOR, NRG3, GRIK1, ODAPH, TOM1, ITPR1, ACVR1C, NIBAN1, TBC1D32, CXCR4, SDK1, RALYL, LUZP2, NBPF1, NOCT, CYP4F2, ASTN2, EPHB1, ADRA1B, LIN7A, ADD3, STK17B, ENKUR, KANK4, ESR1, SMOC2, ATP6V0D2, IFTAP, HCAR1, CLDN12, PLPPR4, NFIB, RASSF8, MRPL3, GPR26, PDE7B, GNG4, UBE2E1, SUPT3H, TAFA4, FSHB, PAPSS1, OR13F1, DAB1, PRR18, SLCO4C1, PHIP, PTHLH, TRPS1, VRK1, RASAL2, EARS2, ADAMTS1, TIGD2, TMPRSS4, RNF41, HTR1B, TBC1D3H, ADA2, SOX5, SIK2, LHFPL2, FADD, H2BW1, PLXNA2, C1orf115, CENPE, FTMT, KCNC2, CTNNA2, SAXO1, DIAPH2, NRXN1, DPP10, ABRACL, FRY, SMAD6, ZDHHC17, BAK1, SNUPN, GOLM2, DCLK1, PARVA, PITPNC1, TENM4, PATE4, CLCN3, SLMAP, NEK1, SEC23IP, GFPT1, AGR3, CDH2, PCDH9, PCDH15, DBR1, AKAP1, SLC35F1, KIAA1217, NPBWR1, TAF2, CYB5A, SLC38A2, POM121L12, PCDH20, LZTFL1, BAAT, FMN1, PTPN4, ELAVL4, KCNG1, DCLK3, FAT3, CLIC4, MAPK6, NALF1, DDX10, GAGE8, SPRY1, MSRB3, FILIP1, MOXD1, SERGEF, TNFSF11, RPRD1B, FCHSD2, SGK1, GFRA1, DPYSL5, WRN, CACNA1E, PARD3, SLF1, POLQ, SRP54, ESCO2, LIPA, STAC, PCDH17, GRK3, VASH2, SMARCA2, POU2F1, HECW2, TRA, CNTN5, DOCK7, CNOT10, TBX19, AGXT2, DIPK2B, IPO8, COMMD10, CCDC47, ZBTB41, SERPINI2, SQOR, PSME4, SEMA6A, ATP6V0E1, CTSZ, WHAMM, TSG101, SPRY2, CLDN17, DLG2, FANCL, GAS2, DDAH1, KAZN, CASS4, NEK7, RASA1, CCNY, SPOCK1, DSCAML1, MED4, RELL1, VWDE, CCDC186, DOCK10, FGD2, MTSS1, CLPB, NADK2, NMBR, RHOBTB1, SCYL3, INTS4, RUNX2, CLDN14, AKIRIN2, EPS15, C6orf52, PIK3AP1, SLC25A44, PPP2R3A, XKR4, LRRC4C, NYAP2, TFDP2, PDCD6IP, ANO10, SSBP2, RGS20, TRMT11, AMBRA1, FOXP2, RORA, CPB1, PCDH7, ARID1B, NOS1AP, ME3, CAPZA2, EREG, POLI, PI4K2A, ABI2, TRIM71, RSF1, SLC25A47, EEFSEC, PHACTR2, ARHGAP32, CCDC91, NDST3, MYO1E, AVL9, TMCC3, PRR20D, CCNA2, SPACA1, EPHB3, SKA1, RC3H2, NAALADL2, PLCB4, SALL4, SDCCAG8, RASSF3, PEX2, AP1G1, CASP10, ANKAR, CDIN1, SEMA3E, ENPP3, IL18RAP, SANBR, KCNK1, RAP1A, KIAA1614, GZMH, SLC27A2, COL14A1, TRHDE, SMPD1, PTPRZ1, ADCY8, DONSON, TBX3, CDH6, DHX36, GINM1, ECT2L, ELAPOR2, NRG2, BRDT, MRPL35, CDH18, ANK3, POLD3, UNC80, TP63, PLCB1, SFTPB, NKX6-1, CWC22, NIPA2, STAMBPL1, SLC27A6, CBR4, RGS18, TXNDC16, PIM1, GLRX2, TAFA1, USP15, STAG1, CEMIP2, CC2D2A, MRAP2, TMEM243, PDE3A, KIF18A, TSHZ2, BANK1, SNAP23, DPPA2, GOLT1B, WWP1, TJP2, NLGN1, CWF19L1, HIVEP3, KCNA4, FOXB2, CLDN1, KLHL25, KIAA1586, PPIAL4E, MEF2C, APC, SP3, KCNJ1, KCNT2, TUBA1C, FCGR2B, FARP1, SUZ12, MDM4, NR5A2, MARCKS, PPP2R5A, ZFAND3, CIMIP2B, ATOX1, EPHA7, CDCA7, INPP1, NEK3, MAP3K1, ZBTB20, STX16, ASRGL1
Column: srep25006-s8.xls-Sheet1-Nearest_Gene
Caption: Supplementary Table 7

Paper: PMC4845000
